Paper: PMC13771644
Gene lists read by software from the paper's tables and supplementary files (Rummagene). Names were converted to human gene symbols, whatever the organism studied; row order is not kept.

Column: Supplementaryfile1.xlsx-AD_Genes_and_PDB_IDs-Common_Genes; Supplementaryfile1.xlsx-Filtered_phytochemicals_Genes-Protein
Genes (56): GCLC, SREBF1, NOS3, FOS, MAPK8, DDIT3, MAPK3, CTNNB1, MMP9, PARP1, HMOX1, CXCL8, JUN, PTGS2, VEGFA, NQO1, AKT1, NFE2L2, GPX1, PPARG, TP53, GFAP, ICAM1, CASP8, RELA, CCL2, BDNF, GSR, HSPA5, CDKN1A, NFKB1, IL1B, NOS2, MAPK1, SNCA, ACHE, CCND1, CAT, IL10, TNF, IL6, SOD2, BCL2, TGFB1, APP, IL2, GSK3B, CASP9, ALB, CASP3, SQSTM1, BAX, NFKBIA, IFNG, SOD1, FASN

Column: Supplementaryfile1.xlsx-Sheet1-Protein
Genes (40): FOS, BDNF, CDKN1A, IL1B, CTNNB1, BCL2, MAPK1, NFKB1, SNCA, JUN, NOS2, TP53, MAPK3, CASP9, IL6, DDIT3, AKT1, CASP3, PTGS2, PARP1, CXCL8, NFKBIA, IFNG, CCL2, FASN, IL2, TNF, APP, GSK3B, HMOX1, TGFB1, MMP9, BAX, SREBF1, NOS3, MAPK8, ICAM1, CCND1, RELA, CASP8

Column: Supplementaryfile2.docx-0-Shared_name
Genes (51): NOS3, GFAP, CAT, GSK3B, PTGS2, SOD1, IFNG, VEGFA, BDNF, NFKBIA, NOS2, CDKN1A, SNCA, BAX, ACHE, GSR, SREBF1, RELA, GCLC, NQO1, ICAM1, FASN, CTNNB1, CCND1, CCL2, BCL2, HMOX1, PARP1, FOS, NFE2L2, IL2, CXCL8, MMP9, PPARG, CASP9, IL10, NFKB1, SQSTM1, ALB, APP, SOD2, MAPK1, CASP3, GPX1, TP53, CASP8, MAPK3, HSPA5, TGFB1, IL6, DDIT3
